Paper: PMC9886283 (part 133 of 238)
Gene lists read by software from the paper's tables and supplementary files (Rummagene). Names were converted to human gene symbols, whatever the organism studied; row order is not kept.

Column: Table1.XLSX-target_module_dn_symbol-Unnamed_89
Caption: Click here for additional data file
Genes (2404): AACS AARS1 AARSD1 ABCB1 ABCD1 ABCF3 ABHD10 ABHD8 ABI3BP ABL1 ABTB2 ACACB ACAP1 ACAP2 ACAT1 ACAT2 ACBD3 ACBD4 ACD ACKR3 ACKR4 ACLY ACOT8 ACOT9 ACP6 ACTB ACTN1 ADAMTSL3 ADCK2 ADCY8 ADD3 ADGRA2 ADGRB2 ADGRG1 ADGRG6 ADGRL3 ADH5 ADI1 ADIPOR1 ADISSP ADNP ADORA3 ADPRM ADRA2C ADRB1 ADSL AFDN AFG3L2 AGFG1 AGFG2 AGGF1 AIMP1 AJAP1 AK1 AK2 AK4 AK5 AKIRIN1 AKR1A1 AKR1C3 AKR7A2 AKT1 AKTIP ALAD ALAS1 ALDH1A1 ALDH3A2 ALDH3B1 ALDH7A1 ALDH9A1 ALDOA ALG5 ALG6 ALS2CL AMD1 ANAPC5 ANGPTL7 ANK2 ANKH ANKMY2 ANKRD12 ANKRD49 ANO2 ANP32A ANP32B ANP32E ANXA2 ANXA5 ANXA7 AOC3 AP1G1 AP1G2 AP1S2 AP3B2 AP4E1 APAF1 APBB1 APIP APOBEC3G APOD APOO APOOL APPBP2 APRT APTX AQP4 AR ARB2A ARF4 ARFIP2 ARHGAP1 ARHGAP19 ARHGAP35 ARHGAP44 ARHGEF1 ARHGEF9 ARID1A ARID3B ARID4B ARID5A ARIH2 ARK2N ARL1 ARL2 ARL4C ARL6IP1 ARL6IP5 ARMCX4 ARNT2 ARPC1A ARPC1B ARPC4 ARPC5 ARPP19 ARPP21 ARSA ASB13 ASB9 ASCC1 ASCC3 ASF1B ASGR1 ASIC2 ASIC3 ASPH ASPM ASS1 ATAD3A ATAT1 ATF1 ATF5 ATF6 ATMIN ATOX1 ATP13A1 ATP1B1 ATP2B2 ATP2B3 ATP2C1 ATP5F1A ATP5F1D ATP5F1E ATP5IF1 ATP5MC1 ATP5MF ATP5MJ ATP5PD ATP6V0B ATP6V0E1 ATP6V1F ATP7A ATXN7 AURKA AURKB AVPR1A AZGP1 AZI2 B3GALT2 B3GNT2 B4GALT2 B4GALT4 B4GALT5 B4GAT1 B9D2 BABAM2 BACE2 BAD BAG2 BAG3 BAIAP3 BAK1 BAP1 BARX2 BBS10 BCKDHB BCKDK BCL2L14 BCL7A BCL7B BCL9 BCORL1 BDH1 BDH2 BECN1 BICD2 BICDL1 BIRC5 BLM BLMH BLVRA BMI1 BMS1 BMX BNC1 BNIP1 BNIP3 BNIP3L BOP1 BORCS6 BPNT2 BPTF BRAF BRAP BRCA1 BRCC3 BRD3 BRD8 BRMS1 BRPF1 BRSK2 BST2 BTF3 BTG3 BTN3A2 BUB1 BUB1B BUD23 BUD31 BZW1 C11orf21 C12orf43 C14orf132 C17orf75 C19orf53 C1QA C1QBP C1RL C1S C1orf174 C2CD5 C2orf68 C3orf18 C5AR1 C6 C8orf33 CA6 CABP1 CABYR CACFD1 CACNA1H CACNA2D3 CACYBP CALB1 CALB2 CALCOCO1 CALHM2 CALY CAMK4 CAMSAP1 CAMSAP2 CAMTA2 CAND1 CAP1 CAPN11 CAPNS1 CAPRIN2 CAPZA1 CAPZA2 CARD9 CARM1 CASC3 CASK CASP3 CASP9 CAST CAT CBFA2T3 CBX3 CBX5 CBX8 CCDC102B CCDC177 CCDC57 CCDC68 CCDC85B CCN4 CCNA2 CCNB2 CCNE2 CCNG1 CCNJ CCR2 CCRL2 CCS CCT3 CCT4 CCT5 CCT7 CD14 CD151 CD300C CD302 CD320 CD37 CD3G CD59 CD81 CD9 CD99 CDC20 CDC25A CDC25B CDC25C CDC40 CDC42 CDC42BPA CDC42EP3 CDC7 CDC73 CDCA3 CDCA4 CDCA8 CDH11 CDH16 CDH8 CDH9 CDIP1 CDK1 CDK10 CDK13 CDK17 CDK2AP1 CDK2AP2 CDK3 CDK4 CDKN1B CDKN2D CDKN3 CDON CDR2 CDT1 CDV3 CEBPB CEBPD CELSR1 CENPF CENPI CENPN CENPU CEP131 CEP162 CEP170 CEP290 CEP85 CES2 CFAP45 CFAP46 CHAC1 CHAF1A CHCHD3 CHD5 CHEK2 CHERP CHFR CHI3L1 CHKB CHL1 CHMP1B CHMP2B CHMP7 CHPF2 CHPT1 CHRNA10 CHST1 CHST2 CHST3 CHST8 CIAO3 CILK1 CIRBP CKAP5 CKS1B CKS2 CLCN6 CLDN3 CLDND1 CLEC10A CLEC5A CLIC2 CLIC3 CLIC4 CLN3 CLPB CLPP CLSTN1 CLTA CLTC CLUH CMC2 CNDP2 CNGA1 CNOT9 CNR1 CNR2 CNTLN COASY COG4 COG7 COIL COL21A1 COL5A1 COL6A1 COL7A1 COL8A1 COL9A1 COL9A2 COMMD10 COMMD8 COMMD9 COMT COPG1 COPS3 COPS4 COPS6 COPZ1 COQ7 CORIN CORT COTL1 COX11 COX7B COX8A CPE CPLX2 CPNE1 CPNE6 CPQ CPSF4 CPSF7 CRAT CREB3 CRELD1 CRIPT CRLF3 CRMP1 CRTAP CS CSE1L CSF1 CSF2RB CSNK1A1 CSNK2A2 CSPG4 CSRP1 CSTF2 CTH CTNNBIP1 CTNND1 CTNS CTPS1 CTRL CTSD CTSG CTSK CUL2 CXXC4 CYB5A CYBRD1 CYC1 CYFIP2 CYP11A1 CYP27B1 CYP2D6 CYP4F11 CYP51A1 CYP7B1 CYTH2 CYTH4 DAAM2 DAG1 DAP DAPP1 DBR1 DCAF1 DCAF11 DCK DCLRE1B DCN DCTN3 DCTN4 DCUN1D2 DCX DDB2 DDHD2 DDX18 DDX39A DDX3Y DDX42 DDX43 DECR2 DEK DENND1B DENND2A DENND2D DENND4B DENND4C DENND6B DENR DGCR8 DHRS12 DHRS7B DHX15 DHX30 DHX8 DIO3 DIP2A DIPK1A DKK1 DLAT DLD DLG2 DLG4 DLGAP1 DLK2 DLX5 DMAC2L DMPK DNAAF2 DNAAF5 DNAI7 DNAJB12 DNAJC17 DNAJC24 DNAJC28 DNAJC4 DNAJC8 DNAJC9 DNM3 DNMT3A DNTTIP2 DOCK3 DOCK6 DOK3 DOLK DOP1B DPF3 DPH2 DPYSL4 DR1 DRC11 DSN1 DSTYK DTL DTX3 DUS1L DUS4L DUSP11 DUSP14 DUT DYNLL1 DYRK1A E2F1 E2F5 E2F8 E4F1 EBF2 EBNA1BP2 ECH1 ECHDC2 ECHS1 ECI2 ECPAS ECSIT EDF1 EDN1 EDNRB EEA1 EEF1A1 EEF1D EEIG1 EFCAB14 EFHD2 EFNB1 EGLN3 EHD1 EIF1AX EIF1B EIF2B5 EIF2S3 EIF3E EIF3F EIF3G EIF4A3 EIF4EBP1 EIF4H EIF5 ELAC2 ELF4 ELK1 ELOVL1 ELOVL2 ELOVL5 ELOVL6 EMC8 EML1 EML2 ENDOG ENGASE ENO1 ENPEP EOGT EPAS1 EPHA5 EPHB6 EPOR EPRS1 EPS15 ERAL1 ERBB2 ERCC2 ERG28 ERGIC2 ERGIC3 ERLIN1 ERLIN2 ERP29 ESD ESRP1 ETFB ETNK1 ETS1 EVL EWSR1 EXOC2 EXOC3 EXOC7 EXOSC7 EXOSC8 EXOSC9 EXT1 EZH2 FAAP100 FABP5 FADS3 FAM110D FAM111A FAM162A FAM171A1 FAM216A FAM222B FANCE FARS2 FASN FASTK FASTKD2 FAT1 FBL FBN1 FBXL2 FBXL7 FBXO7 FCER1G FCN3 FDFT1 FEZ1 FEZ2 FEZF2 FGD2 FGF2 FGL2 FHL2 FHL3 FIBP FIG4 FILIP1L FIS1 FKBP10 FKBP3 FKBP4 FKBP5 FKBPL FKTN FLNA FLT1 FLT4 FMNL1 FMO3 FN1 FOSL1 FOXF2 FOXJ2 FOXM1 FOXO1 FPR3 FRMPD1 FRMPD4 FTL FTSJ1 FUBP3 FUCA1 FUT1 FXYD1 FZD1 FZR1 G3BP1 GAA GAB2 GABARAPL2 GABPB1 GABRA1 GABRA4 GABRA5 GABRB3 GABRG2 GABRG3 GADD45A GALE GALNS GAMT GAPDH GAPVD1 GATAD1 GATD3 GBE1 GBF1 GBX2 GCA GCFC2 GCH1 GCHFR GCKR GCLM GDAP2 GDE1 GDF15 GEMIN4 GEMIN6 GET1 GFPT1 GFUS GGNBP2 GGPS1 GINS1 GINS2 GIT2 GJA4 GJB3 GJC1 GJC2 GK GK3 GLA GLB1 GLRX GLUD2 GLUL GMPPA GNA13 GNAI3 GNAS GNB1 GNG3 GNG4 GNG5 GNL3 GNPDA1 GOLGA7 GOLGA8H GOLM1 GOLT1B GOT1 GPC1 GPKOW GPN3 GPNMB GPR107 GPR132 GPR153 GPR157 GPR37 GPR63 GPRASP3 GPX1 GRAP GRAP2 GRB2 GRIA4 GRIK4 GRIK5 GRK3 GRK5 GRN GRPEL1 GRSF1 GRTP1 GSDMB GSE1 GSS GSTM4 GTF2H4 GTPBP1 GTPBP3 GTPBP8 GYG1 H1-0 H2AC13 H2AC18 H2AC6 H2BC11 H2BC21 HACL2 HAGH HARS1 HAT1 HAUS5 HCFC2 HDAC1 HDAC2 HDDC2 HDHD5 HDLBP HEATR1 HECA HERC1 HERPUD1 HES2 HEXA HEY1 HHEX HIC1 HIF1A HIF3A HIGD1A HILPDA HK2 HLA-DOB HLTF HMG20B HMGB1 HMGB2 HMGB3 HMGCR HMGCS1 HMGN2 HMMR HMOX1 HNRNPA3 HNRNPAB HNRNPC HNRNPH1 HNRNPK HNRNPR HNRNPUL1 HOMER1 HOXA10 HOXA6 HOXB9 HOXC11 HOXC13 HOXC5 HPCAL1 HPF1 HPS4 HRH3 HSD17B10 HSD17B12 HSF2 HSF4 HSP90AA1 HSPA14 HSPA4 HSPA8 HSPA9 HSPBP1 HSPD1 HTATSF1 HTR2B HTRA2 HYAL4 IARS1 IARS2 IBTK ICAM3 ICMT ID2 IDUA IFIT2 IFITM3 IFNAR1 IFRD2 IFT38 IFT56 IGBP1 IGF1 IGF1R IGF2BP3 IKZF5 IL11 IL17RB IL2RB IL32 IL36R IL6ST ILF3 ILK ILRUN IMP3 IMPDH1 IMPDH2 INHBA INHBB INPP1 INPP5B INPP5J INTS12 INTS13 INTS14 INTS9 IPO7 IQSEC3 IRF4 IRS2 ISOC2 ITGA2 ITGA3 ITGAM ITGB1BP1 ITGB1BP2 ITGB3BP ITGB5 ITM2B ITPK1 ITPKB IVNS1ABP JADE1 JADE2 JCAD JMJD1C JMJD6 JOSD1 JPT1 JTB KALRN KANK1 KANK2 KANSL1L KANSL2 KARS1 KAT6A KAT7 KCNAB3 KCNB1 KCNE4 KCNH2 KCNIP2 KCNJ10 KCNJ2 KCNJ3 KCNJ8 KCNJ9 KCNK15 KCNK7 KCNMB1 KCNMB2 KCNN3 KCNQ2 KCNV1 KCTD12 KCTD14 KCTD2 KCTD5 KCTD7 KCTD9 KDELR1 KDELR2 KDM2A KDM4B KDM6B KDM8 KDR KDSR KEAP1 KHDRBS2 KHK KHSRP KIAA0319 KIAA0586 KIDINS220 KIF18B KIF1A KIF1B KIF20A KIF2C KIF4A KIF5A KL KLC1 KLF12 KLF7 KLF8 KLHL12 KLHL18 KLHL2 KLHL29 KLHL4 KLK13 KMT5A KMT5B KNL1 KPNA2 KPNA6 KPNB1 KRI1 KRT10 KRT18 KRT23 KRT31 KRT32 KRT37 KRT6A KRT7 KRT76 KRT8 KTN1 L1CAM LAGE3 LAIR1 LAMC1 LAMP2 LAMP3 LANCL1 LAP3 LARP4 LARP7 LARS1 LBR LCAT LCOR LDLRAP1 LEPROT LGALS1 LGALS3BP LGALS4 LGALS9 LIAS LIF LIG1 LIG3 LILRB3 LILRB5 LIMK2 LIN37 LIPA LMAN2 LMNB1 LMO7 LONRF3 LPGAT1 LPIN2 LRBA LRCH3 LRIG2 LRP1 LRP10 LRRC17 LRRC42 LRRC59 LRRC8B LRRFIP2 LRRK1 LRRN3 LSM12 LSM14B LSM3 LSM4 LSM5 LSM6 LSM8 LTBP3 LTF LUC7L2 LUZP1 LYPLA1 LYRM1 LYRM4 MACF1 MACO1 MAD2L1 MAFG MAGED2 MAGI2 MAK16 MALL MAMLD1 MAN1A2 MAN2B1 MAN2C1 MAP2K3 MAP3K11 MAP3K4 MAP3K7CL MAP4K5 MAP7D1 MAPK1 MAPK11 MAPK1IP1L MAPK6 MAPK7 MAPK8 MAPK8IP2 MAPKAP1 MAPKAPK2 MAPKAPK3 MAPKBP1 MARF1 MARK3 MAST2 MATN1 MATN2 MAU2 MAZ MBD1 MBTD1 MBTPS2 MCM10 MCM2 MCM3 MCM5 MCM6 MCM7 MCOLN3 MCUB MCUR1 MDC1 MDH1 MDM2 MECOM MECR MED12 MED14 MED16 MED22 MED23 MED28 MED7 MED9 MEGF6 MELK MEPCE MET MFNG MGAT2 MGAT3 MGLL MGRN1 MICALL1 MID2 MIF MILR1 MINDY2 MIPEP MIS12 MKNK1 MKNK2 MLANA MLEC MLF2 MLH1 MLLT11 MLPH MME MMP17 MMP2 MMP24 MMP27 MMS19 MN1 MNDA MNX1 MOB3B MOBP MOCS2 MOCS3 MORF4L1 MOSPD1 MPC2 MPI MPP2 MPZL1 MREG MRM3 MRNIP MRPL11 MRPL12 MRPL15 MRPL16 MRPL19 MRPL39 MRPL42 MRPL44 MRPL48 MRPS12 MRPS15 MRPS16 MRPS2 MRPS22 MRPS27 MRPS30 MRPS34 MRPS7 MRTFB MSH6 MSMO1 MSN MSX1 MT3 MTCH2 MTDH MTHFD1 MTHFD2 MTIF2 MTM1 MTMR4 MTX2 MUL1 MVP MXD4 MXRA7 MYBL2 MYBPH MYCBP MYD88 MYF5 MYG1 MYH10 MYH7B MYL12B MYLIP MYO1D MYO6 MYO7A MYO9A MYOM1 MZF1 N4BP3 NAB2 NABP2 NAGLU NAIP NAP1L4 NBPF10 NCAPG2 NCAPH NCBP2 NCDN NCF2 NDC1 NDC80 NDRG2 NDUFA1 NDUFA3 NDUFAF3 NDUFB3 NDUFB4 NDUFC1 NDUFS1 NDUFS8 NECAP2 NECTIN1 NEIL3 NEK11 NEK2 NEK4 NEK7 NEK9 NELFB NELL2 NENF NEU3 NF2 NFKBIA NFKBIL1 NFYC NGDN NGF NHEJ1 NHERF2 NHLH1 NHP2 NIBAN1 NIF3L1 NIN NIPAL2 NIPSNAP1 NIPSNAP3B NIT1 NIT2 NLE1 NLGN4X NLRP3 NMB NMD3 NME4 NMRK1 NNT NOC3L NOCT NOD1 NOD2 NOL12 NOL9 NOP56 NOSIP NOTCH1 NOX4 NPC2 NPTN NPY NQO1 NR2C2 NR2F6 NR4A1 NR5A2 NRAS NRCAM NRDC NRIP1 NRP2 NRXN1 NSA2 NSFL1C NSG1 NSG2 NSMAF NT5C NT5DC2 NT5E NTAQ1 NTHL1 NTSR2 NUAK1 NUCKS1 NUDC NUDCD3 NUDT2 NUDT3 NUP160 NUP50 NUP62 NUP85 NUP88 NUP93 NXN NXPH3 NXPH4 NYNRIN OCEL1 ODC1 ODF2 ODR4 OGA OGG1 OIP5 OLA1 OLAH OLFML1 OPA1 OPLAH OPN3 ORC2 ORC3 ORC6 OSBP OSBPL10 OSBPL9 OTUD3 OXA1L P2RX7 P3H3 P4HA1 P4HA2 PABPC1 PACC1 PAFAH1B1 PAFAH1B3 PAICS PAIP2B PAK3 PAK4 PAK5 PALLD PANK2 PANX1 PAPOLG PARD3 PARM1 PARP1 PARP2 PATZ1 PAXBP1 PBK PBRM1 PCBD1 PCBP1 PCBP4 PCDHB6 PCDHGC3 PCLO PCM1 PCNA PCNX2 PCSK1N PCYT2 PDCD1LG2 PDCL PDE10A PDE1C PDE3B PDE4A PDHX PDIA4 PDLIM2 PDPN PDS5A PDSS2 PDXK PDZD8 PEMT PEX14 PEX26 PEX3 PEX5L PFAS PFDN1 PFDN4 PFKL PFKM PFKP PFN1 PFN2 PGAM1 PGAP1 PGLS PGLYRP4 PGM1 PGRMC1 PHB1 PHC1 PHF24 PHLDA1 PHTF2 PI4K2A PIAS1 PIAS4 PIDD1 PIGC PIGG PIGP PIK3CA PIM1 PIN1 PIP4K2A PIP4K2B PIP5K1A PITPNA PITRM1 PKMYT1 PKP3 PLA2G15 PLA2G4A PLCD1 PLCE1 PLCG1 PLCH2 PLEKHA5 PLEKHA6 PLEKHG6 PLEKHH3 PLEKHM1 PLK1 PLOD3 PLPBP PLPPR2 PLSCR3 PLSCR4 PLTP PLXNB2 PLXND1 PMEPA1 PMVK PNMT PNP POFUT2 POLA1 POLD3 POLD4 POLE2 POLE3 POLQ POLR1C POLR1F POLR2F POLR2G POLR2H POLR2I POLR2K POLR2L POLR3B POLR3K POMGNT1 PON2 POP4 POP5 POPDC2 POU3F3 PPA1 PPA2 PPARA PPCS PPIA PPIB PPIH PPIP5K2 PPM1D PPM1H PPP1R10 PPP1R13L PPP1R37 PPP1R7 PPP1R9A PPP2R2A PPP2R2B PPP2R3C PPP2R5A PPP2R5C PPP3CC PPP6R3 PRC1 PRDM5 PRDX1 PRDX3 PRELP PREP PRF1 PRKACA PRKAG1 PRKAR1B PRKAR2B PRKCG PRKD2 PRKG1 PRKN PRKX PRMT1 PRODH2 PROS1 PRPF18 PRPF39 PRPF4 PRPH2 PRPS1 PRPS2 PRR14 PRR36 PRRX1 PRSS16 PRSS3 PRSS8 PSIP1 PSKH1 PSMA3 PSMA7 PSMB3 PSMB4 PSMB5 PSMB7 PSMB8 PSMB9 PSMC3IP PSMC6 PSMD1 PSMD12 PSMD2 PSMD3 PSMD4 PSMD9 PSME1 PSME2 PSMG1 PSMG2 PSPH PTAFR PTBP1 PTCH2 PTDSS1 PTDSS2 PTGES3 PTGIS PTGS1 PTK2 PTMA PTN PTP4A2 PTPA PTPN12 PTPN21 PTPRK PTTG1IP PUDP PUF60 PUM1 PUM2 PUS7L PVALB PWP1 PXN PYCARD PYCR1 PYGL QDPR R3HCC1 R3HCC1L RAB13 RAB1B RAB23 RAB28 RAB2A RAB36 RAB3GAP2 RAB5A RAB5B RAB5C RAB8B RABEP1 RABGGTA RABGGTB RAC1 RACGAP1 RAD1 RAD21 RAD23A RAD51AP1 RAD51C RAD52 RAD54B RAD9A RADX RAE1 RALA RAMP2 RAN RAP1GAP2 RAPGEF3 RARG RARRES1 RASA2 RASL10A RASL12 RASSF1 RASSF7 RBBP4 RBBP7 RBFA RBM14 RBM22 RBM25 RBM34 RBM39 RBM42 RBMS2 RBMX RBP1 RBPMS RBX1 RCN2 RCN3 RDH11 RDH14 REEP2 REM1 REPIN1 REXO2 RFC3 RFC4 RFC5 RFX2 RFX3 RGCC RGN RGP1 RGS13 RGS9 RHBDF1 RHCE RHEB RHOA RHOBTB1 RIC3 RIMS3 RIOK2 RIPK1 RITA1 RLN2 RMC1 RMI1 RNF138 RNF14 RNF141 RNF19A RNF216 RNF34 RNF4 RNMT RNPEPL1 RNPS1 ROGDI ROM1 ROR2 RORA RPA1 RPA2 RPA3 RPAP2 RPGRIP1L RPH3AL RPIA RPL12 RPL13 RPL15 RPL17 RPL19 RPL23A RPL26L1 RPL3 RPL30 RPL31 RPL32 RPL35A RPL36 RPL37A RPL41 RPLP0 RPLP1 RPP30 RPP38 RPRM RPS12 RPS14 RPS17 RPS19 RPS2 RPS20 RPS23 RPS24 RPS25 RPS27 RPS27L RPS29 RPS3A RPS4Y1 RPS6 RPS6KA6 RPS9 RPSA RRAD RRAGC RRN3 RRP15 RRP1B RRP7A RRP8 RSAD1 RSRC1 RTCA RTN2 RTRAF RUNX3 RUSC2 RUVBL1 RUVBL2 RWDD3 RXRA RXRG RYK S100A10 S100A13 S100A5 S1PR5 SALL1 SAMHD1 SAMSN1 SAP130 SAP18 SAP30L SAR1A SARAF SAYSD1 SCAF8 SCARB1 SCARF1 SCCPDH SCGB1D2 SCGN SCN1A SCN4A SCO2 SCP2 SCPEP1 SCYL2 SDAD1 SDC1 SDCBP SDF2L1 SDHB SDR39U1 SEC14L1 SEC23IP SEC24A SEC24B SEC24C SEC61A2 SECISBP2L SELENOT SEMA4D SEMA5A SENP3 SENP6 SENP7 SERBP1 SERINC3 SERPINA7 SERPINB13 SERPINB2 SERPINE2 SERPING1 SET SETD5 SETDB1 SF3A3 SF3B3 SFMBT1 SFPQ SFRP5 SFXN1 SH2D3A SH3BP2 SH3GL2 SH3PXD2A SH3YL1 SHB SHFL SHLD2 SIAH1 SIGLEC7 SIGLEC9 SIL1 SIM1 SIPA1L3 SIRT2 SIRT4 SIVA1 SKIC8 SLBP SLC12A5 SLC12A6 SLC14A2 SLC15A3 SLC16A7 SLC17A5 SLC17A6 SLC1A1 SLC20A1 SLC22A5 SLC25A10 SLC25A11 SLC25A15 SLC25A3 SLC25A32 SLC25A38 SLC25A4 SLC25A6 SLC2A11 SLC2A5 SLC2A6 SLC35A1 SLC35B1 SLC35E2B SLC35F2 SLC36A1 SLC38A12 SLC39A8 SLC50A1 SLC52A1 SLC6A14 SLC6A8 SLC7A10 SLC7A11 SLC7A4 SLC8A2 SLC9A6 SLCO1A2 SLCO3A1 SLCO4A1 SLFN12 SLIRP SLPI SMAD1 SMAD2 SMARCC1 SMARCD2 SMARCE1 SMC4 SMC6 SMCHD1 SMG5 SMIM7 SMTN SMURF2 SNAP25 SNF8 SNRNP25 SNRNP27 SNRNP40 SNRPB SNRPB2 SNRPD1 SNRPD3 SNRPE SNRPF SNRPG SNTB2 SNUPN SNW1 SNX17 SNX27 SNX6 SNX7 SOCS1 SORBS1 SORL1 SOS1 SOSTDC1 SOX10 SOX12 SOX13 SOX17 SOX4 SPAG7 SPATA7 SPCS1 SPIDR SPON1 SPOP SPR SPRED2 SPRYD7 SPSB1 SPTBN1 SPTBN2 SPTLC1 SQSTM1 SRCAP SREK1IP1 SRM SRP54 SRPK2 SRPK3 SRPRB SRPX SRRM1 SRRM2 SRSF10 SRSF3 SRSF5 SRSF6 SS18L1 SSB SSBP3 SSR1 SSR3 SSX7 ST3GAL2 ST6GAL1 ST8SIA3 ST8SIA5 STAB1 STAG1 STAM STAM2 STAMBP STAT6 STEAP4 STIL STIMATE STIP1 STK10 STK17A STK24 STK25 STK38L STMN1 STMN3 STMN4 STOML2 STON1 STUB1 STX17 STX7 STX8 STXBP2 STXBP3 SUB1 SUCO SUMO3 SUOX SUPV3L1 SUSD6 SUZ12 SV2B SYNCRIP SYNDIG1 SYNE2 SYP SYPL1 TACC3 TAF10 TAF1D TAF4B TAL1 TALDO1 TANK TARBP1 TARBP2 TAS2R16 TAX1BP3 TBC1D13 TBC1D16 TBC1D17 TBC1D8 TBCD TBKBP1 TBL1X TBP TBR1 TBX19 TBX5 TCEA2 TCEAL4 TCERG1 TCF7 TCF7L1 TCN1 TCP11L1 TDP1 TEAD1 TEAD3 TEDC2 TEF TENT4A TENT5A TERF2IP TET3 TEX10 TFAP2A TFDP1 TFEC TFG TFPI2 TGFB2 TGFBRAP1 TGIF2 THAP11 THAP3 THEMIS2 THRAP3 THTPA THUMPD2 THY1 TIA1 TIMELESS TIMM10 TIMM13 TIMM8A TIMM9 TIMP1 TIMP2 TINF2 TJP3 TKT TLE1 TLE2 TLE3 TLE4 TLK2 TM4SF5 TM9SF3 TM9SF4 TMA16 TMBIM6 TMCO1 TMED10 TMED3 TMED9 TMEFF1 TMEM106C TMEM109 TMEM131 TMEM147 TMEM160 TMEM185B TMEM231 TMEM248 TMEM258 TMEM259 TMEM260 TMEM35A TMEM43 TMEM47 TMEM50A TMEM8B TMEM9B TMPO TMSB10 TMUB2 TMX1 TMX2 TNFAIP1 TNFRSF11A TNFRSF1A TNFRSF4 TNFSF10 TNIP1 TNIP2 TNMD TNNT3 TNRC6B TOM1 TOM1L1 TOMM20 TOMM34 TOMM70 TOP1 TOP2A TOP2B TOPBP1 TOPORS TOR1AIP1 TP53I11 TP53I3 TPCN1 TPI1 TPM1 TPT1 TPX2 TRAK2 TRAP1 TRAPPC12 TRAPPC3 TRDMT1 TRHDE TRIAP1 TRIB2 TRIB3 TRIM2 TRIM32 TRIM33 TRIM45 TRIM46 TRIM62 TRIM66 TRIP11 TRIP13 TRIP6 TRMT1 TRMT61B TRPC6 TSC1 TSGA10 TSLIG2 TSNAX TSPAN3 TSPAN4 TSPO TSPOAP1 TSPYL2 TSR1 TSR3 TTBK2 TTC1 TTC22 TTC33 TTC9 TTI1 TTLL1 TTLL7 TUBA1A TUBB TUBB3 TUBB4B TUFM TUSC3 TVP23B TWF1 TWF2 TXK TXLNA TXN TXNDC9 TYMP TYMS U2AF1 U2AF2 UBA3 UBA52 UBA6 UBE2C UBE2G2 UBE2I UBE2L6 UBE2O UBE2Q1 UBE2W UBE3A UBE3C UBTF UBXN1 UBXN6 UCHL3 UFM1 UGDH UGT8 UMPS UNC13A UNC45A UNC93A UPF3A UPP1 UQCC1 UQCR10 UQCRC1 UQCRFS1 UQCRQ URM1 USF2 USP1 USP19 USP2 USP21 USP22 USP24 USP3 USP49 UST UTP11 UTP3 VAC14 VAMP1 VASH1 VAT1 VBP1 VDAC1 VEGFA VGLL4 VKORC1 VPS13B VPS26C VPS35L VPS4B VRK1 VTN VWF WARS2 WASF1 WASF2 WASHC3 WASHC4 WASHC5 WBP4 WDR1 WDR12 WDR26 WDR33 WDR43 WDR44 WDR47 WDR62 WDR70 WDR74 WDR82 WHR1 WHRN WIPI1 WIZ WNT4 WNT6 WNT7A WSB1 WTAP WWC1 WWOX XDH XPA XPO1 XPO7 XPOT XRCC5 YARS1 YEATS4 YIPF1 YIPF4 YIPF6 YJU2 YKT6 YME1L1 YRDC YTHDF2 YTHDF3 YWHAE YWHAZ YY1AP1 ZBP1 ZBTB22 ZBTB24 ZBTB3 ZBTB33 ZBTB39 ZBTB5 ZBTB6 ZBTB7B ZC3H12A ZC3H4 ZC4H2 ZCCHC10 ZCCHC14 ZCCHC8 ZDHHC18 ZDHHC24 ZDHHC6 ZDHHC7 ZFAND1 ZFAND3 ZFP2 ZFP36L1 ZFP37 ZFP64 ZFR ZHX2 ZMAT4 ZMYM3 ZNF133 ZNF135 ZNF136 ZNF174 ZNF180 ZNF195 ZNF225 ZNF226 ZNF250 ZNF253 ZNF273 ZNF280B ZNF292 ZNF3 ZNF324 ZNF33B ZNF34 ZNF343 ZNF385D ZNF391 ZNF394 ZNF408 ZNF426 ZNF442 ZNF45 ZNF451 ZNF467 ZNF506 ZNF571 ZNF574 ZNF609 ZNF696 ZNF7 ZNF710 ZNF74 ZNF75D ZNF76 ZNF771 ZNF821 ZNF839 ZNHIT3 ZPR1 ZSCAN9 ZWILCH ZZZ3
